Gene lists read by software from the paper's tables and supplementary files (Rummagene). Names were converted to human gene symbols, whatever the organism studied; row order is not kept.

Genes (8): TFRC, NT5E, ALCAM, KIT, CSF2RA, THY1, PTPRC, MCAM
Column: cbr018e010.pdf-0-CD44

Genes (13): THY1, NT5E, TFRC, ANPEP, CSF2RA, CD44, MCAM, CD14, KIT, ITGB1, PTPRC, ALCAM, FUT4
Column: cbr018e010.nxml--Cell_surface_antigen
Caption: a lack of CD11b, CD14, CD15, CD34, CD45, CD117 or HLA-DR antigens (Figure 1, **Table 1**)  List of cell surface markers in hBM-MSCs at passage 3 indicated in Figure 1CD13CD14CD15CD29CD44CD45CD71CD73CD90CD116CD117CD146CD166HLA-DRHLA-ABC

Paper: PMC3475440
